Gene lists read by software from the paper's tables and supplementary files (Rummagene). Names were converted to human gene symbols, whatever the organism studied; row order is not kept.

Genes (6): CD3D, GZMH, GZMM, PRF1, TLR3, TNF
Column: 12967_2021_2853_MOESM1_ESM.docx-0-Gene_Name
Caption: reverse-transcribed into cDNA using iScript cDNA Synthesis Kit (BioRad). The mRNA expression of GZMH, GZMM,PRF**1**  Additional file 1: Table S1. The PCR primers used in this study

Paper: PMC8088708
